Paper: PMC9366746 (part 1 of 2)
Gene lists read by software from the paper's tables and supplementary files (Rummagene). Names were converted to human gene symbols, whatever the organism studied; row order is not kept.

Column: ac2c01036_si_002.xlsx-tissue_LFQ_MBR-Gene_name; ac2c01036_si_002.xlsx-tissue_LFQ-Gene_name
Caption: ac2c01036_si_002.xlsx
Genes (1052): AAAS AAK1 AATF ABCC4 ABCF1 ABI1 ABI2 ABL1 ACAP2 ACLY ACSS2 ACTG1 ACTN1 ADAR ADCY6 ADD1 ADD2 ADNP AFAP1 AFF4 AGFG1 AHCTF1 AIDA AIF1 AIFM1 AKAP1 AKAP8 AKTIP ALDOA ALG3 AMPD3 ANK1 ANK2 ANLN ANXA2 AP2M1 AP3B1 AP3D1 APEH APOA2 APOB APOL1 AQP5 ARFGEF1 ARFGEF2 ARHGAP45 ARRB1 ASAP1 ASAP2 ASCC3 ATAD1 ATAD2 ATF2 ATF7 ATF7IP ATG2B ATG9A ATM ATN1 ATR ATRIP ATRX AUTS2 BACC1 BAD BAG3 BAG6 BASP1 BAZ1A BAZ1B BBX BCAS3 BCL10 BCL3 BCL9 BCL9L BCOR BCR BET1L BICC1 BIN1 BIN2 BIRC6 BMP2K BNIP2 BPTF BRAF BRAP BRCA1 BRD1 BRD2 BRD3 BRD7 BRD9 BUD13 C19orf33 C2CD5 C5AR1 C9orf78 CAAP1 CALD1 CAP1 CARF CASC3 CASP7 CAV1 CAV2 CBL CBX3 CBX8 CCAR1 CCAR2 CCDC6 CCDC8 CCDC9 CCM2 CCNK CCNL1 CCNL2 CCNY CCP110 CCR1 CD248 CD276 CDC23 CDC26 CDC42BPA CDC42EP1 CDC42EP4 CDCA3 CDH11 CDK1 CDK12 CDK13 CDK18 CDK7 CDR2L CDS2 CDYL CEBPZ CELF1 CENPB CENPF CEP41 CEP68 CEP78 CETN2 CGNL1 CHD3 CHD4 CHD7 CHD8 CHEK2 CHERP CHMP7 CHP1 CIC CLCN7 CLIC6 CLIP1 CLK1 CLN3 CMTR1 CNN1 CNN3 CNOT2 COIL COPA COPB2 CPEB2 CPSF4 CPSF7 CRBN CRIP2 CROCC CRTC2 CRTC3 CSF1R CSRP1 CSTF3 CTIF CTR9 CTSV CUL4A CZIB DAB2 DACT3 DAPK2 DAXX DBNL DCAF5 DCAF8 DCDC2 DCK DCP1A DCP1B DCTN2 DCUN1D5 DDA1 DDB2 DDX1 DDX17 DDX21 DDX24 DDX41 DDX42 DDX51 DEK DENR DFFA DGCR8 DHCR7 DHX16 DHX57 DIDO1 DIP2B DKC1 DLG1 DMXL2 DNM1L DNMT1 DNPH1 DOCK1 DOCK2 DOCK7 DOCK9 DOK3 DPM1 DSC2 DSG2 DSN1 DTD1 DTNA DTX3L DVL3 DYRK2 EAF1 ECM2 EDC3 EDC4 EEF1B2 EEF1D EEF2 EFHD2 EFR3A EGFR EHBP1 EHD2 EIF2A EIF3A EIF3B EIF3C EIF3F EIF3K ELF1 ELF4 ELL EMD EMSY ENSA EP300 EP400 EPN1 EPN2 EPPK1 EPS15 ERBB2 ERBIN ERCC5 ERF ESF1 ESYT1 ESYT2 ETV6 EVL EYA3 EZH2 F11R FAM3B FARP1 FAS FBLN1 FBLN2 FBN1 FBXO4 FBXW9 FCHO2 FEZ1 FGD1 FGD3 FKBP3 FKBP5 FLCN FLII FLNA FLNB FLNC FMNL1 FMNL2 FN1 FNBP1 FNBP4 FOSL2 FOXJ3 FOXK1 FOXK2 FOXO1 FOXP1 FOXP4 FTO FUBP1 FXR1 FXR2 FXYD3 FYB1 G3BP1 GAB2 GBF1 GCN1 GFPT1 GFPT2 GIT1 GLYR1 GMIP GNL1 GOLM1 GON4L GP1BB GPHN GPN1 GPSM3 GRAP2 GRB7 GSK3A GTF2I GTSE1 HABP4 HACD3 HBB HBD HBP1 HCFC1 HCLS1 HDAC1 HDAC2 HDAC4 HDAC5 HDAC7 HDGF HELZ HERC1 HID1 HM13 HMGA1 HMGN1 HMGN3 HNRNPC HNRNPD HNRNPK HNRNPM HNRNPU HPS5 HSF1 HSH2D HSPB1 HSPB6 HTT HUWE1 IBTK IFIH1 IGF2R IKBKB IL16 ILF3 ILKAP INPP5D INPPL1 INTS10 IRAG1 IRF3 IRS2 ISCU ITGAM ITPR1 ITPR3 ITSN1 ITSN2 IWS1 JCAD JMY JUN JUNB KANK1 KANK2 KANK3 KAT7 KCMF1 KDM1A KDM2A KDM3A KDM5A KDM5C KHNYN KHSRP KIAA1217 KIF11 KIF15 KIF1A KIF1B KIF1C KIFAP3 KIFC1 KLC1 KLC2 KLC4 KLF3 KMT2A KMT2C KMT2D KMT2E KNG1 KRI1 KRR1 KSR1 KTN1 LAD1 LAMA2 LARP1 LARP4 LARP7 LAS1L LASP1 LATS1 LCP2 LEMD2 LENG1 LEO1 LIMA1 LIMD2 LIN37 LMCD1 LMNA LMNB1 LMNB2 LMO7 LMOD1 LPAR3 LRCH4 LRWD1 LSM12 LSP1 LSR LUC7L LUZP1 LYN MACF1 MAP1A MAP1B MAP1S MAP4 MAP7 MAPK1 MARK2 MAST2 MAST4 MATR3 MAVS MAX MBD1 MCM2 MCM3 MCM3AP MCM4 MCM6 MCMBP MDC1 MDN1 MECOM MECP2 MED1 MED12 MED15 MED24 MED26 MEF2A MEF2C MEPCE MFAP1 MFF MFN1 MIA2 MIB2 MIEF1 MINK1 MISP MLF2 MLH1 MLLT6 MON1A MORC2 MPRIP MRE11 MRGBP MSH4 MSH6 MSL1 MTA1 MTCL2 MTDH MTMR3 MTMR6 MTOR MUC16 MX1 MXRA5 MYEF2 MYH10 MYH11 MYH14 MYH6 MYH9 MYLK MYO9B MYOF MYSM1 N4BP1 NAA30 NAA50 NAB1 NAB2 NADK NAF1 NAGK NAV1 NAV2 NBAS NBN NCAM1 NCBP1 NCBP3 NCK1 NCOA2 NCOA3 NCOA5 NCOA6 NCOA7 NCOR1 NCOR2 NDRG1 NDRG2 NDRG3 NEK1 NELFA NELFE NEMF NEXN NFIA NFIB NFIC NFIX NFKB1 NFRKB NFX1 NFYA NGDN NHSL2 NIPBL NKTR NMI NOB1 NOL8 NOLC1 NONO NOP2 NOP56 NOP58 NPM1 NRBP1 NRBP2 NRDC NSUN2 NUAK1 NUCB1 NUCKS1 NUF2 NUMA1 NUMB NUP35 NUP50 NUP88 NUP98 NUSAP1 OCLN OGFR OPTN OSBP OSTF1 OTOP3 OTUD4 OTUD5 OXSR1 PA2G4 PABPN1 PACS1 PACS2 PAK1 PAK2 PAK4 PALLD PALM2AKAP2 PALM3 PANK2 PARD3 PARD3B PARG PARN PARP1 PARP4 PARVA PATL1 PAX8 PAXX PBDC1 PCBP1 PCBP2 PCF11 PCIF1 PCM1 PCNP PDCD4 PDCD5 PDE3A PDE4B PDPK1 PDS5A PDS5B PDZD2 PEA15 PEAK1 PEBP1 PELP1 PEX19 PFDN4 PGAM1 PGM1 PGM2 PGM3 PGM5 PHAX PHC3 PHF11 PHF12 PHF14 PHF3 PHF6 PHF8 PHIP PHRF1 PI4KA PI4KB PJA1 PJA2 PKD2 PKN1 PKN2 PKP2 PKP3 PKP4 PLCB2 PLCD3 PLCL2 PLEC PLIN1 PLIN3 PML PNISR PNKP POF1B POGZ POLDIP3 POLR1F POLR2A POLR3E PPIG PPIL3 PPIP5K2 PPP1CA PPP1CB PPP1R12A PPP1R12B PPP1R13L PPP4R2 PPP6R3 PRAG1 PRAM1 PRCC PRKDC PRKRA PRPF3 PRR12 PRR15 PSD3 PSD4 PSIP1 PSMD1 PSMD2 PSME2 PSMF1 PTMA PTMS PTPN2 PTPRC PUM1 PUM2 PURB PWP1 PYGO2 QSER1 RAB12 RAB34 RABL6 RAD21 RAD9A RAF1 RAI14 RALY RAMAC RAPH1 RASA3 RASAL2 RB1 RBBP6 RBBP8 RBL1 RBM10 RBM14 RBM15 RBM17 RBM23 RBM25 RBM33 RBM34 RBM39 RBM4 RBM46 RBM5 RBM6 RBM7 RBM8A RBMX RBP1 RBP2 RBPJ RCC1 RCOR1 RCOR3 RECQL5 REEP3 RELCH RENBP REPS1 RER1 RERE REST RFTN1 RFX5 RGPD4 RGS14 RIC1 RIC8A RIF1 RING1 RIPK2 RIPK3 RMDN3 RNF20 RNF31 RNF4 RPA1 RPP30 RPRD2 RPTOR RRAGB RRAGC RRAS2 RRBP1 RREB1 RRP12 RRP1B RSF1 RSRC2 RTKN RTN1 RTN3 RTN4 RYR3 SAFB SAFB2 SALL2 SAMD1 SART3 SASH1 SASH3 SBF1 SCAF8 SCAP SCARF2 SCFD1 SCN2A SCP2 SCRIB SCYL1 SDE2 SEC62 SENP3 SEPTIN1 SEPTIN4 SEPTIN7 SEPTIN8 SEPTIN9 SERPINA10 SET SETD2 SF3A1 SF3B1 SF3B2 SFPQ SGPP1 SGTA SGTB SIN3A SIPA1 SKIC2 SLC25A6 SLC43A2 SLIRP SLK SLTM SLU7 SMAP2 SMC4 SMCR8 SMG9 SND1 SNIP1 SNTB1 SNTB2 SNW1 SNX17 SNX2 SON SOS1 SOX15 SOX5 SP100 SP110 SP3 SPAG1 SPAG9 SPECC1 SPECC1L SPEN SPTBN1 SRC SRCAP SRF SRPK1 SRPK2 SRRM1 SRRM2 SRRT SRSF1 SRSF2 SRSF3 SRSF6 SRSF7 SSBP3 SSH1 SSH3 SSRP1 STAG2 STAT1 STAT3 STIM1 STIM2 STK10 STK11 STK3 STK4 STMN1 STT3B STUB1 STX17 STX4 STX7 SUDS3 SUGP1 SUMO1 SUN2 SUPT5H SUPT6H SURF6 SUZ12 SVIL SVOP SYAP1 SYMPK SYNE1 SYNPO SYNRG SZRD1 TACC2 TACC3 TAF12 TANC1 TAOK3 TAS2R45 TASOR TCEA1 TCEA3 TCF20 TEAD3 TERF1 TEX2 TFAP4 TFE3 TFG TFPT TFRC TGIF2 TGS1 THOC1 THOC2 TIAM1 TJAP1 TJP2 TJP3 TLE3 TLE4 TLN1 TLN2 TMCC1 TMF1 TMOD3 TMX1 TMX2 TNIK TNK1 TNS2 TNS3 TOM1 TOMM20 TOMM22 TOP1 TOP2A TOP2B TOR4A TOX4 TP53 TP53BP2 TPD52 TPD52L1 TPD52L2 TPMT TPR TPX2 TRA2A TRA2B TRIM28 TRIM3 TRIP10 TRIP12 TRPS1 TRPT1 TRRAP TSC2 TTC28 TTC33 TXLNA TXNRD3 U2AF2 U2SURP UBA1 UBAC1 UBAP1 UBE4B UBN1 UBQLN2 UBR4 UBXN7 UCK1 UCKL1 UFD1 UFM1 UGDH UHRF2 UIMC1 UNC5B UNG UPF1 USO1 UTP18 VAMP8 VAPA VASH2 VCAN VDAC1 VDAC2 VDAC3 VGLL4 VIPAS39 VPS4B VPS50 VPS51 VRK3 VSIR WAC WAPL WDFY4 WDHD1 WDR20 WDR26 WDR33 WDR44 WDR55 WDR70 WDR75 WDR77 WIPF1 WIPF2 WIPI2 WNK1 WNK3 WRAP53 XPC XRCC1 XRCC6 XRN2 YAP1 YRDC ZBED6 ZBP1 ZBTB3 ZC3H4 ZC3HC1 ZFR ZFYVE19 ZMYM3 ZMYM4 ZNRF2 ZYX ZZEF1

Column: ac2c01036_si_002.xlsx-tissue_siSILAC_MBR-Gene_name
Caption: ac2c01036_si_002.xlsx
Genes (618): AAK1 ABCC4 ABCF1 ABI1 ABI2 ACACA ACLY ACSS2 ACTN4 ADCY6 ADD1 ADNP AFAP1 AFF4 AGFG1 AHCTF1 AJUBA AKAP1 AKAP8 AKTIP ALDOA ANLN ANXA1 ANXA2 AP3B1 AP3D1 ARFGEF2 ARRB1 ASAP1 ASAP2 ATG2B ATG9A ATN1 ATRX BACC1 BAD BAG3 BAG6 BAP1 BAZ1B BAZ2A BBX BCL9 BCL9L BCOR BCR BICC1 BIN1 BIRC6 BNIP2 BOP1 BRAF BRAP BRD2 BRD3 BUD13 C19orf33 C1orf116 C2CD5 C9orf78 CAAP1 CALD1 CAP1 CASC3 CAV1 CAV2 CBL CCAR2 CCDC6 CCDC9 CCNH CCNL1 CCNL2 CCNY CD44 CDC26 CDC42EP4 CDK1 CDK12 CDK13 CDK16 CDK17 CDK7 CDS2 CDYL CEBPZ CENPB CETN2 CHAF1A CHD3 CHD8 CHMP7 CIC CLIP1 CNOT2 COIL COPA COPB2 CPSF7 CRBN CRIP2 CRTC3 CSTF2 CSTF3 CTR9 DBNL DCAF5 DCAF8 DCDC2 DDB2 DDX21 DDX24 DDX41 DDX42 DDX51 DEK DENR DFFA DHX16 DHX29 DHX57 DIDO1 DIP2B DKC1 DLG1 DNM1L DNMT1 DOCK1 DOCK7 DPM1 DSG2 DTD1 DTX3L DUS3L EAF1 EDC3 EDC4 EEF1B2 EEF1D EFHD2 EFR3A EGFR EHBP1 EHD2 EIF2A EIF3C ELF1 ENAH ENSA EPHA2 EPN1 EPPK1 EPS15 ERBB2 ERCC5 ERF ETV6 EVL EYA4 FARP1 FAS FBXW9 FCHO2 FLNA FLNB FMNL1 FMNL2 FN1 FNBP1 FOSL2 FOXK1 FOXK2 FOXP1 FXR1 FXR2 G3BP1 GBF1 GFPT1 GIT1 GNL1 GPHN GPN1 GRB7 GSK3A GTF2I HABP4 HACD3 HCFC1 HDAC1 HDAC2 HDAC4 HDAC7 HDGF HM13 HMGA1 HNRNPC HNRNPD HNRNPK HNRNPU HSF1 HSPB1 HTT HUWE1 IBTK IGF2R IGFBP3 ILF3 ILKAP INPPL1 IRS2 ITSN1 ITSN2 IWS1 JADE3 JMY JUN JUNB KANK2 KDM1A KDM2A KHSRP KIAA1217 KIFAP3 KLC1 KLC2 KLC3 KLC4 KNG1 KRI1 KRR1 KTN1 LARP1 LARP7 LAS1L LASP1 LBH LEMD2 LEO1 LIMA1 LMNA LMNB1 LMNB2 LMO7 LRWD1 LSP1 LSR LUZP1 LYN MAF1 MAP1B MAP1S MAP4 MAPK8IP3 MAPT MARK2 MATR3 MAVS MAX MBD1 MCM2 MCM3 MCM3AP MDC1 MECP2 MED1 MED19 MED24 MEPCE MFAP1 MIEF1 MINK1 MISP MLF2 MORC2 MPRIP MPZL1 MRGBP MSH6 MTCL1 MTDH MTMR3 MTMR6 MTOR MTUS1 MYEF2 MYH10 MYH9 MYO9B NAA30 NAB2 NAF1 NAGK NBN NCBP1 NCBP3 NCK1 NCOA5 NCOR2 NDRG1 NDRG2 NDRG3 NELFA NELFE NEMF NEXN NFIA NFIC NFKB1 NFRKB NFX1 NFYA NGDN NHSL1 NIPBL NMT1 NOB1 NOLC1 NONO NOP56 NOP58 NPM1 NRBP1 NRBP2 NRDC NSUN2 NUCKS1 NUDC NUFIP2 NUMA1 NUP88 NUP98 OGFR OSBP OTUD4 OTUD5 PABPN1 PAK1 PAK2 PAK4 PALLD PALM PALM2AKAP2 PANK2 PARD3 PARN PARVA PATL1 PAWR PAXX PBDC1 PCBP1 PCBP2 PCIF1 PCM1 PCNP PDCD4 PDCD5 PDE1C PDPK1 PDS5A PDS5B PEA15 PEAK1 PELP1 PGAM4 PGM1 PGM2 PGM3 PHC3 PHF3 PHF6 PHIP PHRF1 PI4KB PKN1 PKN2 PKP2 PKP3 PKP4 PLCB4 PLCD3 PLEC PLIN1 PML PNISR PNKP POGZ POLDIP3 POLR1F POLR2A POLR3E PPIG PPP1CB PPP1R12A PPP1R13L PPP1R2 PPP6R3 PRCC PRKRA PRPF3 PSIP1 PSMD1 PSMD2 PSMF1 PTK2 PTMA PTMS PUM1 PUM2 PURB PWP1 PYGO2 RAB12 RABL6 RAF1 RAI14 RALY RAPH1 RASAL2 RB1 RBBP6 RBBP8 RBM10 RBM14 RBM15 RBM17 RBM23 RBM25 RBM33 RBM34 RBM39 RBM8A RBMX RBMX2 RBP1 RBP2 RCC1 RCOR1 RCOR3 RECQL5 RELCH REPS1 RERE RIC8A RING1 RIOK1 RIPK2 RMDN3 RNF20 RPA1 RPL14 RPP30 RPRD2 RPTOR RRAD RRAS2 RRBP1 RREB1 RRP12 RSF1 RSRC2 RTN4 SAFB SAFB2 SAMD1 SART3 SASH1 SCAF8 SCRIB SEC62 SENP3 SEPTIN7 SEPTIN9 SF3A1 SF3B1 SF3B2 SGPP1 SGTA SIN3A SIPA1 SKIC2 SLIRP SLTM SMC4 SNIP1 SNTB1 SNTB2 SNW1 SNX17 SON SOS1 SP1 SP100 SP110 SP3 SPAG1 SPAG9 SPECC1 SPECC1L SPEN SPTBN1 SRC SRF SRPK1 SRPK2 SRRM1 SRRM2 SRRT SRSF1 SRSF2 SRSF6 SSH3 SSRP1 STAT3 STIM1 STK10 STK3 STMN1 STRN STUB1 SUDS3 SUMO1 SUPT6H SURF2 SURF6 SVIL SYAP1 SYNE2 SYNPO SYNRG SZRD1 TACC1 TACC2 TAF12 TAOK1 TAOK3 TASOR TCEA1 TEAD3 TERF1 TFG TFPT THOP1 TJAP1 TJP2 TLE3 TLN1 TLN2 TMF1 TMOD3 TMX1 TNS3 TOE1 TOM1 TOP2A TOP2B TOX4 TP53BP2 TPD52 TPD52L1 TPD52L2 TPMT TPR TPX2 TRA2A TRA2B TRIM24 TRIM28 TRIM3 TRIP10 TRIP12 TRPS1 TRPT1 U2AF2 U2SURP UBA1 UBAP1 UBE4B UBQLN2 UBR4 UBXN7 UIMC1 UNG UNK UPF1 USO1 UTP18 UTP3 VCAN VDAC1 VDAC2 VIPAS39 VPS4B WAC WAPL WBP11 WDHD1 WDR20 WDR44 WDR55 WDR70 WDR75 WDR77 WIPF2 WIPI2 WNK1 XPC XRCC1 XRN2 YAP1 YRDC ZC3H4 ZC3HC1 ZFR ZFYVE19 ZMYM3 ZMYM4 ZYX

Column: ac2c01036_si_002.xlsx-tissue_siSILAC-Gene_name
Caption: ac2c01036_si_002.xlsx
Genes (350): AAK1 ABCC4 ABCF1 ABI1 ABI2 ACLY ACSS2 ACTN4 ADD1 AFAP1 AFF4 AGFG1 AKAP8 ANXA2 AP3D1 ARFGEF2 ARRB1 ASAP2 ATRX BACC1 BAG3 BAG6 BAZ1B BBX BCL9 BCOR BICC1 BIN1 BNIP2 BRAP BRD2 CAP1 CAV1 CAV2 CCDC6 CCDC9 CCNL1 CCNY CD44 CDC26 CDC42EP4 CDK1 CEBPZ CHAF1A CLIP1 CNOT2 COIL COPB2 CPSF7 CRIP2 CSTF2 CSTF3 DBNL DDB2 DDX21 DDX24 DDX42 DDX51 DEK DHX16 DHX57 DIDO1 DKC1 DNMT1 DSG2 DTD1 DTX3L DUS3L EAF1 EDC3 EDC4 EEF1B2 EEF1D EFHD2 EGFR EHD2 EIF2A EIF3C ELF1 ENSA ERBB2 EVL FARP1 FAS FCHO2 FLNA FLNB FMNL2 FNBP1 FOSL2 FOXK1 FXR2 G3BP1 GBF1 GFPT1 GIT1 GNL1 GPHN GPN1 GRB7 GSK3A GTF2I HACD3 HDAC1 HDAC2 HDAC4 HDAC7 HDGF HM13 HMGA1 HNRNPC HNRNPD HNRNPK HNRNPU HSPB1 HTT HUWE1 IGF2R ILF3 ILKAP IWS1 JADE3 JUN KANK2 KDM1A KIAA1217 KLC2 KLC4 KRI1 KRR1 KTN1 LARP1 LARP7 LASP1 LBH LEO1 LIMA1 LMNA LMNB1 LMNB2 LMO7 LRWD1 LSR MAP1B MAP1S MAP4 MATR3 MAVS MCM2 MCM3 MECP2 MED1 MFAP1 MISP MORC2 MTOR MYEF2 MYH10 MYH9 MYO9B NAA30 NAB2 NAGK NCBP1 NCOA5 NCOR2 NDRG1 NDRG2 NDRG3 NELFA NELFE NEMF NEXN NFIA NIPBL NMT1 NOLC1 NONO NOP56 NOP58 NPM1 NRBP1 NRDC NSUN2 NUCKS1 NUMA1 NUP98 OGFR PABPN1 PAK2 PALLD PALM2AKAP2 PARD3 PARN PAXX PCBP1 PCBP2 PCM1 PCNP PDCD4 PDCD5 PDPK1 PDS5A PDS5B PEA15 PELP1 PGM1 PGM2 PGM3 PHC3 PHF6 PHRF1 PI4KB PKN1 PKN2 PKP2 PKP3 PLEC PML PNISR POGZ POLR3E PPIG PPP1R12A PPP6R3 PRCC PRKRA PSIP1 PSMD1 PSMD2 PTMA PUM2 PYGO2 RAB12 RABL6 RALY RAPH1 RB1 RBBP6 RBM10 RBM14 RBM15 RBM17 RBM23 RBM25 RBM39 RBM8A RBMX RBMX2 RBP1 RBP2 RCC1 RCOR1 RECQL5 REPS1 RING1 RMDN3 RNF20 RPA1 RPRD2 RPTOR RRAS2 RREB1 RRP12 RSF1 RSRC2 RTN4 SAFB SAMD1 SCAF8 SCRIB SEC62 SENP3 SEPTIN9 SF3A1 SF3B2 SGTA SIN3A SIPA1 SKIC2 SLTM SMC4 SNTB2 SNW1 SON SP100 SP110 SP3 SPAG9 SPECC1 SPTBN1 SRC SRPK1 SRRM1 SRRM2 SRSF1 SRSF2 SRSF6 SSH3 SSRP1 STAT3 STK10 STK3 STMN1 STRN SVIL SYNPO SYNRG TACC2 TCEA1 TERF1 TJAP1 TJP2 TMX1 TOP2A TOP2B TPD52L2 TPR TRA2A TRA2B TRIM28 TRIP10 TRIP12 U2AF2 UBQLN2 UBR4 UBXN7 UNG USO1 UTP18 UTP3 VCAN VPS4B WAC WAPL WDHD1 WDR20 WDR44 WDR77 WIPI2 WNK1 XPC XRN2 YAP1 ZC3H4 ZC3HC1 ZFR ZFYVE19 ZMYM4 ZYX

Column: ac2c01036_si_002.xlsx-tissue_TMT-Gene_name
Caption: ac2c01036_si_002.xlsx
Genes (945): AAAS AADAT AAK1 AATF ABCC4 ABCF1 ABI1 ABI2 ABI3BP ACLY ACSS2 ACTN3 ADAR ADD1 ADNP AEBP2 AFF4 AGAP1 AGFG1 AHCTF1 AIF1 AKAP8 AKAP9 ALDOA ALDOC ALG3 ALS2 AMPD2 ANK1 ANK2 ANXA2 AP2M1 AP3B1 AP3D1 APC APOB AQP1 AREG ARFGEF2 ARHGAP45 ARRB1 ASAP1 ASAP2 ASPH ASXL1 ATF2 ATF7IP ATG13 ATG4B ATG9A ATN1 ATR ATRIP ATRX AUTS2 AXL BACC1 BAD BAG3 BAG6 BASP1 BAZ1B BBX BCAM BCCIP BCL7C BCL9 BCL9L BDP1 BIN1 BIN2 BOP1 BPTF BRAF BRD1 BRD2 BRD4 BRD7 BRPF3 BSDC1 BTRC BUD13 BZW1 C1R C2CD5 C5AR1 C9orf78 CALD1 CASC3 CAV1 CAV2 CBX3 CBX6 CBX8 CCAR2 CCDC6 CCDC8 CCDC88C CCDC9 CCM2 CCNH CCNL1 CCNY CD44 CDAN1 CDC26 CDC42BPB CDC42EP1 CDC42EP2 CDC42EP4 CDCA3 CDH11 CDK1 CDK12 CDK13 CDK16 CDK17 CDK18 CDK7 CDKN3 CDS2 CEBPZ CENPB CENPF CEP68 CERS2 CGNL1 CHD3 CHD4 CHD7 CIC CIITA CLCN7 CLIC6 CLIP1 CLK2 CNN3 COIL COPE CORO7 CPSF2 CPSF4 CPSF7 CRACD CREB1 CROCC CRTC2 CSNK2B CSRP1 CSTF3 CTR9 CUL4A CUL4B CWC22 CXCR1 CYLD DAB2 DACT1 DAPK2 DAXX DBNL DBR1 DCAF5 DCAF8 DCANP1 DCK DCP1A DCP1B DDA1 DDB2 DDX1 DDX21 DDX23 DDX24 DDX4 DDX41 DDX43 DDX51 DDX54 DEK DENR DFFA DHX16 DHX29 DHX57 DIDO1 DKC1 DMD DMXL1 DNAAF2 DNMBP DNMT1 DOCK2 DOCK7 DOCK9 DOK2 DOK3 DPM1 DSCAM DSG2 DTD1 DTNA DTNB DTX3L DTX4 DVL3 E4F1 EDC3 EDC4 EDRF1 EEF1B2 EEF1D EEF2 EEPD1 EFHD2 EGFR EHBP1 EHD2 EIF2A EIF3B EIF3C EIPR1 ELF3 ELF4 ELMO2 EMD EMSY ENSA EP400 EPC2 EPPK1 ERBIN ERCC5 ERI3 ESYT1 ESYT2 ETS1 EVL EZH2 FAIM FANCM FARP1 FAS FBF1 FBLN2 FBN1 FBXL13 FBXO4 FBXW9 FCHO2 FCMR FGD1 FGD3 FGD5 FICD FKBP3 FLCN FLII FLNA FLNC FMNL1 FMNL2 FN1 FNBP1 FNBP4 FNDC1 FOSL2 FOXK1 FOXK2 FOXO1 FOXO3 FRMD5 FSIP2 FTO FUBP1 FUBP3 FXR1 FYTTD1 G3BP1 G3BP2 GAB2 GBF1 GBP5 GCFC2 GCHFR GFPT2 GIT1 GLYR1 GMCL2 GMIP GMPR2 GNL1 GP1BB GPN1 GPRIN3 GRAP2 GSK3A GTF2I HACD3 HBB HBP1 HCFC1 HCLS1 HDAC1 HDAC2 HDAC4 HDAC7 HDGF HID1 HIP1R HJURP HMGA1 HNRNPC HNRNPD HNRNPK HNRNPU HPS5 HSF1 HSPB1 HSPB6 HTT HUWE1 IBTK ICE1 IFIH1 IFIT3 IGF2R IGFBP3 IL16 ILF3 IMPG2 INPP5D INPPL1 INSR IPO13 IPO5 IRAG1 IRF3 IRS2 ISCU ISL1 ITGAM ITPR3 ITSN2 IWS1 JADE3 JCAD JUN KANK2 KAT6A KAT8 KDM1A KDM1B KDM2A KDM3B KDM5C KHNYN KHSRP KIAA1217 KIF1A KIF1B KIF4A KIFAP3 KLC1 KLC4 KLF3 KLK8 KLRF1 KMT2B KMT2D KNG1 KRI1 KTN1 LAD1 LAMB1 LARP1 LARP4 LARP7 LAS1L LASP1 LATS1 LEMD2 LEMD3 LEO1 LIMA1 LIN9 LMCD1 LMNA LMNB1 LMNB2 LMO7 LPAR3 LRP2 LRP8 LRWD1 LSM12 LSP1 LSR LTBP2 MACF1 MADD MAFK MAP1A MAP1B MAP1S MAP4 MAPKAP1 MAST4 MATR3 MAVS MAX MBD1 MBD2 MBD5 MCM2 MCM3 MCM6 MDC1 MDN1 MECP2 MED1 MED12 MED24 MED26 MEF2D MELK MEPCE MFAP1 MIA2 MIB2 MINK1 MISP MLF1 MMRN1 MOB1B MON1A MORC2 MPHOSPH10 MPRIP MSH2 MSH3 MSH6 MSL1 MTA1 MTDH MTMR6 MTOR MTX3 MUC16 MUS81 MVP MX1 MYEF2 MYH10 MYH11 MYH13 MYH14 MYH9 MYLK MYO5C MYO9B MYOF N4BP1 NAA30 NAB2 NACA NADK NAF1 NAGK NALCN NAT10 NAV2 NBAS NBN NCBP1 NCF2 NCK1 NCOA5 NCOA7 NCOR1 NCOR2 NDE1 NDRG1 NDRG2 NEK4 NEK9 NELFE NEMF NEXN NF1 NFIA NFIC NFKB1 NFXL1 NGDN NHSL2 NIPBL NMT1 NOB1 NOL12 NOL4L NOL8 NOLC1 NOM1 NONO NOP2 NOP56 NOP58 NPM1 NR2C2 NR4A2 NRBP1 NRBP2 NRDC NSUN2 NUCB1 NUCKS1 NUFIP2 NUMA1 NUMB NUP35 NUP50 NUP88 NUP98 NXF2 OGA OGFR OPN3 OPTN OR4D1 ORC3 OSBP OSTM1 OTUD5 PACS1 PACS2 PAK1 PAK2 PALLD PALM2AKAP2 PALMD PARD3 PARD3B PARP1 PARP12 PARP4 PARP6 PARVA PATL1 PAXX PBDC1 PBX2 PCBP1 PCBP2 PCF11 PCM1 PDCD4 PDCD5 PDE3A PDS5A PDS5B PDZD2 PEA15 PEBP1 PELP1 PEX1 PGAM4 PGM1 PGM2 PGM3 PHAX PHC3 PHF12 PHF14 PHF2 PHF3 PHF6 PHF8 PHIP PHRF1 PI4KB PIAS2 PJA2 PKN1 PKN2 PKP2 PKP3 PKP4 PLCB2 PLCD3 PLCG1 PLEC PLIN1 PLK1 PML PNISR PNKP POF1B POGZ POLDIP3 POLR1F POLR2A PPIL2 PPIP5K2 PPP1R12A PPP1R13L PPP1R2 PRAG1 PRAM1 PRCC PRDX2 PRKRA PRPF3 PRR12 PRR15 PSIP1 PSMD1 PSMD2 PSMD4 PSMF1 PTK2 PTK2B PTMS PTPN2 PTPRC PTS PUM1 PUM2 PURB PWP1 PYGO2 PYM1 PZP QSOX1 RABL6 RAD21 RAD9A RAI1 RALY RAMAC RAPH1 RB1 RBBP6 RBBP8 RBM10 RBM12 RBM14 RBM15 RBM17 RBM25 RBM33 RBM34 RBM39 RBM4 RBM5 RBM6 RBM7 RBM8A RBP2 RCC1 RCOR3 RECQL5 REEP4 REPS1 RER1 RERE RESF1 RFTN1 RGL2 RGPD4 RGS14 RHOV RHPN2 RIF1 RIMS1 RIN2 RING1 RIPK2 RIPK3 RLF RMDN3 RNF10 RNF20 RNF25 RNF31 RNFT2 RNPC3 RNPS1 ROCK2 RPA1 RPAP1 RPE RPGR RPRD2 RPTOR RRAGC RRAS2 RRBP1 RREB1 RRP12 RRP8 RSF1 RSPO3 RSRC2 RTKN RTKN2 RTN4 RYR2 SAFB SAMD1 SASH1 SASH3 SAXO5 SCAF8 SCARF1 SCFD1 SCG3 SCML2 SCN9A SCRIB SCYL1 SCYL2 SDE2 SDK1 SEC62 SENP3 SEPTIN5 SEPTIN9 SERPINA10 SET SETD2 SETX SF3A1 SF3A3 SF3B1 SGO2 SGPP1 SGTA SIK3 SIN3A SIPA1 SLC25A10 SLC31A1 SLC43A2 SLIT2 SLK SLTM SMC1A SMC3 SMC4 SMCR8 SMG1 SMG9 SMIM1 SND1 SNIP1 SNTB1 SNTB2 SNW1 SNX12 SNX17 SNX19 SNX2 SNX29 SNX3 SON SOS1 SOX13 SOX15 SP1 SP100 SP110 SPAG1 SPECC1 SPECC1L SPEN SPTBN1 SQOR SRF SRPK2 SRRM1 SRRM2 SRRT SRSF1 SRSF2 SRSF3 SRSF6 SRSF9 SSH1 SSH3 SSRP1 STAT3 STAU2 STBD1 STIM1 STK10 STK11 STK26 STK3 STK39 STK4 STMN1 STPG2 STT3B STX17 STX7 SUDS3 SUGP1 SUMO1 SUPT5H SUPT6H SURF2 SURF6 SUZ12 SVIL SYMPK SYNE1 SYNE2 SYNPO SYNRG SZRD1 TACC1 TAF12 TAF3 TAF7 TANC1 TAOK1 TASOR TBCB TCEA1 TCF12 TCF20 TEAD3 TERF1 TFAP4 TFE3 TFPT TGS1 THOC1 THRB TIAM1 TJAP1 TJP2 TJP3 TKFC TLE3 TLN1 TLN2 TMCC1 TMCO6 TMF1 TMX1 TNS2 TNS3 TOE1 TOM1 TOP2A TOP2B TP53 TP53BP2 TPD52L1 TPMT TPR TPX2 TRA2A TRA2B TRIM28 TRIM3 TRIP10 TRMT1 TRPM7 TRPS1 TRRAP TSC2 TSEN34 TSSC4 TTC33 TTC34 TTC7A U2AF2 U2SURP UBA1 UBE2O UBE4B UBQLN2 UBR4 UBXN7 UCHL3 UCKL1 UFD1 UGDH UIMC1 UNG UPF1 URGCP USO1 UTP18 UTP3 VCAN VDAC1 VDAC2 VDAC3 VGLL4 VIPAS39 VPS4B VPS50 VPS8 VRK3 WAPL WASL WBP11 WDHD1 WDR20 WDR26 WDR33 WDR44 WDR55 WDR64 WDR70 WDR75 WDR77 WIPF1 WIPF3 WNK1 XIRP1 XPC XRCC1 XRCC6 XRN2 YAP1 YKT6 ZBP1 ZBTB3 ZC3H4 ZC3HC1 ZCRB1 ZDBF2 ZFP3 ZFR ZFY ZFYVE19 ZHX3 ZMYM3 ZMYM4 ZYX

Column: ac2c01036_si_002.xlsx-cell_LFQ_MBR-Gene_name
Caption: ac2c01036_si_002.xlsx
Genes (870): AAAS AAK1 AATF ABCC3 ABCC4 ABCF1 ABI1 ABI2 ABL1 ABL2 ACACA ACAP2 ACLY ACSS2 ACTN4 ADAM12 ADAM9 ADAR ADCY6 ADCY9 ADD1 AFAP1 AFF4 AGFG1 AGPS AHCTF1 AJUBA AKAP1 AKAP5 AKAP8 AKAP9 AKTIP ALDOA ALS2 AMPD2 ANK3 ANXA1 ANXA2 AP3D1 APBB2 AQP5 ARAF ARFGEF2 ARRB1 ASAP1 ATAD2 ATF2 ATF7IP ATG2B ATG9A ATN1 ATP7B ATXN2 AUP1 BACC1 BAD BAG3 BAG6 BAP1 BAZ1B BAZ2A BBX BCL9 BCL9L BCR BET1 BET1L BICC1 BICD2 BIN1 BNC2 BNIP2 BPTF BRAF BRAP BRD2 BRD4 BRD8 BRSK2 BRWD1 BTAF1 BUD13 C19orf33 C1orf116 CAAP1 CAP1 CAV1 CBL CBY1 CCDC6 CCDC88A CCM2 CCNK CCNL1 CCNL2 CCNY CD44 CDC23 CDC26 CDC42BPB CDC42EP3 CDC42EP4 CDCA3 CDCP1 CDK1 CDK12 CDK13 CDK14 CDK16 CDK17 CDK7 CDR2 CDR2L CDYL CEBPD CENPB CETN2 CGNL1 CHAF1B CHD3 CHD4 CHD8 CHMP7 CIC CLCN7 CLIC6 CLINT1 CLIP1 CLK1 CLK3 CLN3 CNNM3 COIL COPA COPB2 CPSF4 CPSF7 CRIP2 CROCC CRTC2 CRTC3 CSNK2B CSRP1 CSTF2 CSTF3 CTIF CTSV CUL4A CUL4B DAPK3 DAXX DBNL DCAF5 DCDC2 DCLK1 DCP1A DCP1B DCTN2 DCUN1D5 DDB2 DDX17 DDX21 DDX24 DEK DENR DFFA DGCR8 DHCR7 DHX29 DIDO1 DIP2A DIP2B DIP2C DKC1 DLG1 DLG5 DNAJC19 DNM1L DNPH1 DOCK5 DOCK7 DOCK9 DOT1L DPM1 DSG2 DSN1 DTD1 DTX3L DVL3 EAF1 ECPAS EDC3 EDC4 EEF1D EFHD2 EFNB2 EFR3A EFR3B EGFR EHBP1 EIF2A EIF3C EIF3F EIF3J ELAVL1 ELF1 ELL EMD EMSY ENSA EP400 EPHA2 EPN1 EPS15 ERBB2 ERBIN ERCC5 ERF ESF1 ESS2 ESYT1 ESYT2 EVA1A EVA1B EVL EXOC2 EYA4 F11R FARP1 FARP2 FAS FBXL2 FBXO4 FCHO2 FEZ1 FGD1 FHOD1 FHOD3 FKBP3 FLII FLNA FLNB FMNL1 FMNL2 FNBP1 FNBP4 FOSL2 FOXE1 FOXK1 FOXK2 FOXO3 FOXP1 FRMD6 FRMD8 FRYL FUBP3 FXR1 FXR2 FYCO1 FZD6 G3BP1 GAB1 GAB2 GBF1 GBP7 GFPT1 GFPT2 GGA3 GIPC1 GIT1 GNL1 GPBP1 GPHN GPKOW GPN1 GPR4 GRB7 GRIN1 GRIP1 GSK3A GSK3B GTF2I GYS1 HABP4 HADHA HAT1 HCFC1 HDAC1 HDAC2 HDAC4 HDAC7 HDGF HELZ HERC1 HID1 HM13 HMGA1 HNF1B HNRNPC HNRNPD HNRNPK HNRNPU HPS5 HRH1 HSF1 HSPB1 HUWE1 IBTK IGF2R IGFBP3 IGSF1 ILKAP INPPL1 IRF3 IRS1 IRS2 ITGAL ITGAM ITPR3 ITSN1 ITSN2 JADE3 JMY JUN JUNB KANK1 KANK2 KAT6A KDM1A KDM2B KDM5C KHNYN KHSRP KIAA1217 KIF1B KIF1C KIF23 KIF4A KIFAP3 KLC1 KLC2 KLC3 KLC4 KLF10 KMT2A KMT2C KMT2D KRR1 KSR1 KTN1 LARP1 LARP4 LARP6 LARP7 LAS1L LASP1 LATS1 LBH LIMA1 LIMD2 LIMK1 LIN37 LMNA LMNB2 LMO7 LRBA LRCH4 LRP2 LRWD1 LSM12 LSR LUC7L LUZP1 LYST MACF1 MADD MAF1 MAP1A MAP1B MAP1S MAP4 MAPKAP1 MAPT MARF1 MARK2 MARK3 MAST2 MAST4 MATR3 MAVS MBD1 MBP MCM2 MCM3AP MCMBP MDC1 MECOM MED1 MED12 MED13 MED15 MED24 MEF2A MEF2D MEPCE MEX3D MFF MIA2 MIB2 MIEF1 MIGA2 MIIP MINK1 MISP MITF MKNK2 MLKL MLLT6 MORC2 MOV10 MPDZ MPRIP MPZL1 MRTFB MSH6 MSX2 MTA1 MTA2 MTCL1 MTCL2 MTDH MTM1 MTMR6 MTOR MTUS1 MVP MYC MYEF2 MYH10 MYH9 MYO9A MYO9B N4BP1 NAA30 NAA80 NAB1 NAB2 NAF1 NAGK NAV1 NBN NCBP1 NCBP3 NCK1 NCOA3 NCOA5 NCOA6 NCOR1 NCOR2 NDC1 NDRG1 NDRG3 NEK1 NEK9 NELFA NELFE NF1 NFIB NFIC NFIX NFKB1 NFRKB NFX1 NGEF NHS NHSL1 NIPBL NMD3 NME1 NMT1 NOL9 NONO NOP2 NOP56 NOP58 NOS1AP NPHP4 NPM1 NR4A1 NRDC NRF1 NT5C3A NTAQ1 NUCB1 NUCKS1 NUF2 NUFIP2 NUMA1 NUMB NUP35 NUP88 NUP98 OCLN OGFR OSBP OTUD4 OTUD5 PABPN1 PACS1 PAK1 PAK2 PAK4 PALLD PALM PALM2AKAP2 PANK2 PARD3 PARD6B PARG PARP12 PARP4 PARVA PATL1 PAWR PAXX PBRM1 PCBP1 PCBP2 PCF11 PCIF1 PCM1 PCNP PDCD4 PDE1C PDE8A PDPK1 PDS5A PDS5B PDZD8 PEA15 PEAK1 PEBP1 PELP1 PGAM1 PGM1 PGM2 PGM3 PHC3 PHF12 PHF2 PHF3 PHF6 PHIP PHRF1 PI4KB PIAS1 PKD2 PKN1 PKN2 PKP2 PKP3 PKP4 PLCB4 PLCD3 PLCG1 PLEC PLIN3 PLPP2 PML PNISR PNKP POGZ POLDIP3 POLR1G POLR2A POLR3A POP1 PPIG PPIL4 PPIP5K1 PPP1CA PPP1CB PPP1R12A PPP1R13B PPP1R13L PPP6R1 PQBP1 PRDM2 PRKRA PRR12 PRR5L PSMD1 PSMD2 PSMF1 PTK2 PTMA PTMS PTPN2 PTPRD PTPRK PTPRU PTS PTTG2 PUM1 PUM2 PYGO2 RAB12 RAB7A RAF1 RAI1 RAI14 RALY RAPH1 RASAL2 RB1 RBBP6 RBBP8 RBL2 RBM10 RBM12 RBM14 RBM15 RBM17 RBM23 RBM25 RBM27 RBM39 RBM7 RBMX RBP1 RBP2 RC3H1 RCC1 RECQL5 REEP1 REEP3 REEP4 RELCH REPS1 RESF1 REST RFX1 RFX7 RGS3 RIC8A RIMS4 RIN1 RIPK2 RLF RMDN3 RNF31 ROBO1 RPL14 RPP30 RPRD2 RPTOR RRAD RRAS RRAS2 RRBP1 RREB1 RRP15 RSF1 RSRC2 RTKN RTN4 RYR3 SAFB SAMD1 SASH1 SAV1 SBF1 SCAF8 SCARF2 SCFD1 SCML2 SCRIB SCYL1 SENP1 SENP3 SEPTIN7 SEPTIN8 SEPTIN9 SF3A1 SF3B1 SF3B2 SGPP1 SGTA SH2B3 SIK2 SIK3 SIN3A SIPA1 SKA3 SKIC2 SLTM SMC4 SMG9 SND1 SNIP1 SNTB1 SNTB2 SNW1 SNX17 SON SOS1 SP100 SP110 SP3 SPAG1 SPAG9 SPECC1 SPECC1L SPEN SPHK2 SPTBN1 SRC SRCAP SRRM1 SRRM2 SRRT SRSF1 SRSF2 SRSF6 SRSF9 SSBP3 SSH3 STAT1 STAT3 STAU1 STAU2 STIM1 STIM2 STK10 STMN1 STRN3 STUB1 STX10 SUDS3 SUFU SUGP1 SUMO1 SUN2 SUPT5H SUPT6H SUPV3L1 SURF6 SVIL SYAP1 SYMPK SYNJ2 SYNPO SYNRG SZRD1 TACC1 TACC2 TAF12 TANC1 TANC2 TANK TAOK1 TASOR TCEA1 TCF20 TDRD7 TEAD3 TERF1 TFAP4 TFE3 TFEB TFPT THOC2 THOC5 THOP1 TIGD1 TIMP1 TJAP1 TJP2 TKT TLN1 TMCC1 TMCC3 TMEM67 TMOD3 TMX1 TMX4 TNIP2 TNS2 TOM1 TOP1 TOP2A TOP2B TOR4A TP53BP2 TPD52 TPD52L1 TPD52L2 TPR TPX2 TRA2A TRA2B TRAF7 TRIM2 TRIM24 TRIM28 TRIP10 TRIP12 TRPM7 TRPS1 TRPT1 TSC2 TTC33 TTC8 TTC9 TXLNA U2AF2 U2SURP UACA UBA1 UBAP1 UBE2O UBQLN2 UBR4 UBXN6 UBXN7 UFD1 UFM1 UIMC1 ULK1 UMPS UNG UNK UPF1 UVRAG VAPB VCAN VDAC1 VDAC2 VGLL4 VIPAS39 VWA7 WAC WAPL WDFY3 WDR20 WDR26 WDR44 WDR62 WDR7 WDR77 WIPF2 WIPI2 WIZ WWTR1 XRCC1 XRN2 YAP1 YRDC ZBTB3 ZC3H4 ZC3HC1 ZFHX3 ZFR ZFY ZFYVE19 ZHX3 ZMYM2 ZMYM3 ZMYM4 ZYX
